Source: Rummagene, which extracts columns of genes from supplementary tables. Genes are given as human symbols even where the study used another organism, and not in the table's order.

Genes (10): APOB CRP C9 ITIH4 ORM1 ORM2 LBP RNASET2 CFHR1 SEMA4B
Column: main.pdf-1-Gene

Paper: PMC4534576
